Paper: PMC12735535
Source: Rummagene, which extracts columns of genes from supplementary tables. Genes are given as human symbols even where the study used another organism, and not in the table's order.

Column: pathogens-14-01302.nxml-Table_3-Marker
Genes (6): CD4 CD68 CD8A IDO1 LTA TNFRSF9
